Gene lists read by software from the paper's tables and supplementary files (Rummagene). Names were converted to human gene symbols, whatever the organism studied; row order is not kept.

Genes (329): ABCD2 ABCD3 ACADM ACAT1 ACLY ACTB ACTG1 ACTN4 AFF4 AHCY AIFM1 ALDH18A1 ALDOA ALYREF ANXA2 AP1M1 APEX1 ARCN1 ARF4 ARIH2 ARL8B ATAD2 BCAP31 BLM BMS1 BTAF1 BUB3 CALR CALU CAP1 CAP2 CCAR1 CCT6A CD55 CDK1 CDK10 CDK2 CHD1 CLCC1 CLIC1 CLSPN COQ6 COTL1 CPNE3 CPSF6 CPT1A CRIP1 CSDE1 CSE1L DAD1 DCD DDB1 DDX17 DDX21 DDX3X DDX42 DDX5 DECR1 DHX15 DHX9 DLD DPP3 DSC2 ECH1 EEF1D EEF1G EEF2 EIF3A EIF3B EIF3C EIF3D EIF3E EIF3F EIF3H EIF3I ELAVL1 FAS FDPS FKBP4 FLNA FLNB FN1 FSCN1 FUBP1 FUS G3BP2 G6PD GANAB GLOD4 GNL3 GPD2 GPRC5A GSTM3 GTPBP4 H2AZ2 HADHA HADHB HDAC1 HDAC4 HDHD3 HINT1 HNRNPC HNRNPF HNRNPK HNRNPL HNRNPM HNRNPR HNRNPU HPD HSD17B10 HSPA9 HSPB1 IDE IL3RA ILF3 IPO5 IPO7 JAK1 KHSRP KIF5B KPNB1 KRT7 KRT8 LAMP1 LBR LDHA LDHB LMAN1 LMNA LMNB1 LMO7 MAGOHB MAP7 MATR3 MCM2 MCM3 MCM5 MCM7 MED23 MEMO1 MET MIF MRPL58 MRTO4 MT-CO2 MTMR6 MUCL1 MYDGF MYH10 MYH9 MYO5B NAA25 NAMPT NASP NAT10 NCOA5 NKRF NME2 NOLC1 NONO NOP58 NPLOC4 NPM1 NQO1 NQO2 NSUN2 NUDC NUP93 NUTF2 NXF1 ODR4 OLA1 OTUB1 P4HB PA2G4 PABPC1 PAF1 PARK7 PARP1 PBRM1 PCBP1 PCBP2 PCNA PDIA3 PDIA4 PEBP1 PGAM1 PGAM5 PGK1 PGM1 PHB2 PHF5A PHGDH PLD3 PLEC PLOD3 PNPT1 POLR1E POLR2A PPIA PPIB PPID PPIF PPM1A PPM1B PQBP1 PRDX1 PRDX2 PRDX3 PRDX4 PRDX6 PRKDC PRPF19 PSMD1 PSMD2 PSMD4 PTBP1 PTBP3 PTMA PTS PUM3 RAB10 RAB14 RAB1A RAB1B RAB21 RAB2A RAB5C RAB7A RAB9A RABL3 RAC1 RACK1 RALA RAN RAP1B RBBP4 RBBP7 RBM10 RBM14 RBM39 RBMX RBP2 RCC1 RCN1 RGS11 RHOA RNF40 ROCK2 RPL14 RPN1 RPN2 RRM1 RTCB S100A6 SAFB SAFB2 SAP18 SCYL2 SDHA SET SF3B3 SFPQ SFXN1 SLC44A2 SLK SLU7 SMPDL3A SND1 SNRPD1 SNRPD2 SPAG1 SPTBN1 SRPK2 SRRM2 SRRT SRSF1 SRSF2 SRSF6 SRSF7 SSBP1 STAT3 STIP1 STK38 STOM STRAP SUMO1 SUMO2 SURF4 SYK TAF15 TAF4 TASOR TFG TFRC TIMM44 TIMM50 TJP2 TKT TMCO1 TMED2 TOMM40 TOP1 TOP2A TOP2B TOR3A TPM3 TPM4 TPR TPT1 TRA2B TRAF4 TRAP1 TRIM28 TUFM UBA1 UBE2Z UGDH UPF2 UQCRC1 VDAC1 VDAC2 VDAC3 VPS35 WDR1 XPO5 XRCC5 XRCC6 ZYX
Column: pnas.2532659123.sd01.xlsx-H_3xFLAG_vs_HIS6-SUMO1_Shared

Genes (521): ABCD2 ABCD3 ABCF2 ACAA1 ACADM ACAT1 ACLY ACTB ACTG1 ACTL8 ACTN4 ADAR AFF4 AGK AHCY AIFM1 AIMP2 AKAP8 ALDH18A1 ALDOA ALYREF ANXA1 ANXA2 ANXA5 AP1B1 AP1M1 AP2B1 APEX1 ARCN1 ARF4 ARIH2 ARL8B ARPC2 ASPH B3GALT4 BAG2 BASP1 BAZ1B BCAP31 BLM BMS1 BOP1 BTAF1 BUB3 BZW1 C6orf58 CALR CALU CAND1 CAP1 CAP2 CBR1 CCAR1 CCT6A CD55 CDC37 CDC42 CDC5L CDC73 CDK1 CDK10 CDK2 CEBPZ CHD1 CKAP4 CLCC1 CLIC1 CLIC4 CLSPN CLU CMBL CMC1 COPA COQ6 COTL1 COX20 CPNE3 CPSF6 CPSF7 CPT1A CRIP1 CRTAP CSDE1 CSE1L CUL4A DAD1 DCD DDB1 DDOST DDX1 DDX17 DDX18 DDX21 DDX3X DDX42 DDX47 DDX5 DECR1 DHX15 DHX16 DHX30 DHX38 DHX9 DKC1 DLD DNM1L DNMT1 DPM1 DPP3 DRG1 DSC2 ECH1 EDC4 EEA1 EEF1B2 EEF1D EEF1G EEF2 EGLN1 EIF3A EIF3B EIF3C EIF3D EIF3E EIF3F EIF3G EIF3H EIF3I EIF3L ELAVL1 EMG1 EPPK1 ERAP1 ERP44 ESYT1 ETFB EWSR1 FAF2 FAS FDPS FEN1 FHL2 FKBP4 FLNA FLNB FLOT1 FLOT2 FN1 FSCN1 FUBP1 G3BP1 G3BP2 G6PD GANAB GET4 GLOD4 GMDS GNAI3 GNL3 GNS GPD2 GPRC5A GRSF1 GRWD1 GSTM3 GTPBP4 H2AZ2 HADHA HADHB HAT1 HDAC1 HDAC2 HDHD3 HERC5 HINT1 HM13 HMGB1 HNRNPC HNRNPF HNRNPK HNRNPL HNRNPM HNRNPR HNRNPU HPD HPRT1 HSD17B10 HSPA9 HSPB1 IDE IDH3G IL3RA ILF3 ILK IPO5 IPO7 IPO8 IPO9 JAK1 KHSRP KIF5B KLC1 KPNB1 KRT7 KRT8 KTN1 L1CAM LAMP1 LASP1 LBR LDHA LDHB LIMA1 LMAN1 LMAN2 LMNA LMNB1 LMO7 MACF1 MAGOHB MAGT1 MAP7 MAT2B MATR3 MCCC2 MCM2 MCM3 MCM4 MCM5 MCM6 MCM7 MED23 MEMO1 MET MIF MISP MKLN1 MLH1 MRI1 MRPL58 MRTO4 MSH2 MT-CO2 MTA2 MTAP MTCH2 MTMR6 MTREX MYDGF MYH10 MYH9 MYO1C MYO5B MYOF NAA10 NAA15 NAA25 NAMPT NAT10 NCOA5 NCOR2 NIPBL NKRF NME2 NOC2L NONO NOP56 NOP58 NPLOC4 NPM1 NQO1 NQO2 NSUN2 NUDC NUDT21 NUP93 NUTF2 NXF1 ODR4 OLA1 OTUB1 P4HB PA2G4 PABPC1 PAF1 PAFAH1B1 PARP1 PBRM1 PCBP1 PCBP2 PCNA PDIA3 PDIA4 PDIA6 PEBP1 PGAM1 PGAM5 PGK1 PGM1 PGM2 PHB1 PHB2 PHF5A PHGDH PKN2 PLD3 PLEC PLOD3 PMPCB PNPT1 PODXL POLR1C POLR1E POLR2A PPIA PPIB PPID PPIF PPIG PPM1A PPM1B PPM1G PPP1CA PPP1R3A PPP2R1A PQBP1 PRDX1 PRDX2 PRDX3 PRDX4 PRDX6 PRKDC PRMT1 PRPF19 PRPF3 PSIP1 PSMD1 PSMD2 PSMD3 PSMD4 PSMD7 PTBP1 PTBP3 PTMA PTS PUM3 PWP1 RAB10 RAB13 RAB14 RAB18 RAB1A RAB1B RAB21 RAB2A RAB5C RAB7A RAB9A RABL3 RAC1 RACK1 RAD50 RAI14 RALA RAN RAP1B RBBP4 RBBP7 RBM10 RBM14 RBM3 RBM39 RBM4B RBM6 RBM7 RBM8A RBMX RBP2 RCC1 RCN1 RFC3 RGS11 RHEB RHOA RNF25 RNF40 ROCK2 RPL14 RPN1 RPN2 RRAS RRM1 RRP1B RTCB RTN4 RTRAF S100A6 SACM1L SAFB SAFB2 SAP18 SCYL2 SDHA SEC13 SET SF3A1 SF3A2 SF3A3 SF3B1 SF3B2 SF3B3 SF3B4 SFPQ SFXN1 SLK SLU7 SMC1A SMC3 SMC4 SMPDL3A SMU1 SND1 SNIP1 SNRPD1 SNRPD3 SP100 SPAG1 SPCS2 SPIN1 SPTBN1 SRPK2 SRRM2 SRRT SRSF1 SRSF2 SRSF3 SRSF6 SRSF7 SRSF9 SSBP1 SSRP1 STAT3 STIP1 STK38 STOM STRAP SUMO2 SUPT6H SURF4 SYK TAF15 TAF4 TASOR TFG TFRC THOC5 TIA1 TIMM44 TIMM50 TJP2 TKT TLN1 TLR6 TMCO1 TMED2 TMX2 TNPO1 TOMM22 TOMM40 TOP1 TOP2A TOP2B TOR3A TPM3 TPM4 TPP2 TPR TPT1 TRA2B TRAF4 TRAP1 TRIM28 TSPO TSR1 TUFM TWF1 U2AF2 U2SURP UBA1 UBE2M UBE2Z UBR4 UFD1 UGDH UPF1 UPF2 UQCRC1 UQCRC2 UTP18 VAPA VAPB VCL VDAC1 VDAC2 VDAC3 VPS35 VRK1 WDR1 WDR12 WDR18 WDR43 WDR77 XPO1 XPO5 XRCC5 XRCC6 XRN2 ZBED1 ZFR ZMPSTE24 ZYX
Column: pnas.2532659123.sd01.xlsx-H_3xFLAG_vs_HIS6-SUMO2_Shared

Genes (136): ABCD2 ACADM ACAT1 ANXA2 APEX1 ARCN1 ARL8B BCAP31 BLM BTAF1 BUB3 CALU CAP1 CAP2 CCAR1 CCT6A CLCC1 CLIC1 CLSPN COTL1 CPSF6 DAD1 DDX17 DDX21 DDX3X DDX5 DECR1 DPP3 DSC2 EEF1D EIF3F EIF3H FKBP4 FN1 FUBP1 GPD2 GPRC5A HADHA HADHB HNRNPC HNRNPF HNRNPK HNRNPM HNRNPR HNRNPU HSD17B10 HSPA9 HSPB1 KHSRP KRT7 KRT8 MCM3 MCM5 MED23 MIF MRPL58 MRTO4 MT-CO2 MUCL1 MYDGF MYH10 MYH9 NCOA5 NOLC1 NOP58 NPM1 NUDC NUTF2 ODR4 P4HB PA2G4 PABPC1 PCBP1 PCBP2 PCNA PDIA3 PDIA4 PEBP1 PGAM1 PGM1 PHB2 PHF5A PHGDH PNPT1 POLR1E PPIA PPIB PPID PPIF PQBP1 PSMD4 RAB10 RAB1B RAB2A RAB7A RAB9A RAP1B RBM14 RBMX RCN1 RGS11 RHOA RPL14 SAP18 SET SLC44A2 SNRPD1 SRSF1 SRSF2 SRSF6 SRSF7 SSBP1 STAT3 STIP1 STOM SURF4 TAF15 TFRC TIMM44 TIMM50 TJP2 TMED2 TOMM40 TOP2A TOP2B TOR3A TPM3 TPM4 TPT1 TRA2B TRAP1 UGDH VDAC2 VDAC3 XPO5 XRCC6
Column: pnas.2532659123.sd01.xlsx-H_3xFLAG_vs_HIS6-Shared_SUMO1_Up

Genes (22): ATP5F1B H1-4 HADHB HNRNPA2B1 HNRNPA3 HNRNPH2 HNRNPR INPP5A KHSRP KRT16 LOC102724594 NACA OXCT1 PDHA1 RPL23A RPS13 RPS5 RUVBL2 STIP1 TAF15 TPT1 UGDH
Column: pnas.2532659123.sd01.xlsx-H_3xFLAG_vs_HIS6-Gene_Name

Genes (37): ARF4 ARIH2 CDK1 CPNE3 CRIP1 DDX42 EEF2 FSCN1 HDAC4 HINT1 HPD LDHA LDHB MAGOHB MEMO1 MTMR6 NAA25 NAMPT NKRF NQO1 NSUN2 PLD3 PPM1A PPM1B PRDX1 PRDX6 PSMD1 RAB14 RBBP7 ROCK2 RRM1 S100A6 SND1 STRAP SYK UBE2Z ZYX
Column: pnas.2532659123.sd01.xlsx-H_3xFLAG_vs_HIS6-Shared_SUMO1_Down

Genes (5): DDX42 HINT1 HPD PPM1B RBBP7
Column: pnas.2532659123.sd01.xlsx-H_3xFLAG_vs_HIS6-Shared_SUMO1_Down_Bottom_25_FLAG_and_HIS

Genes (6): DDX42 HINT1 HPD PPM1B RBBP7 SOD1
Column: pnas.2532659123.sd01.xlsx-H_3xFLAG_vs_HIS6-Gene_Name_1

Genes (183): ABCD2 ADAR AHCY AIFM1 ALDOA ANXA2 ARCN1 ARL8B ASPH B3GALT4 BCAP31 BLM BTAF1 BUB3 C6orf58 CALU CAP1 CAP2 CCAR1 CDC5L CDC73 CLCC1 CMC1 COX20 CPNE3 CRTAP DAD1 DCD DDX21 DDX3X DDX47 DKC1 DLD DPM1 ECH1 EGLN1 EIF3H EMG1 EPPK1 ERAP1 ERP44 FAF2 FEN1 FLNB FLOT1 FN1 GET4 GMDS GNAI3 GNL3 GNS GPD2 GPRC5A HADHB HAT1 HERC5 HMGB1 HNRNPC HNRNPK HNRNPR HNRNPU HSD17B10 HSPA9 KLC1 KRT7 KRT8 KTN1 LBR LIMA1 LMAN1 LMAN2 LMO7 MACF1 MAGT1 MCM3 MCM5 MED23 MLH1 MRI1 MRPL58 MT-CO2 MTA2 MTCH2 MYDGF MYH10 MYH9 MYO5B MYOF NAT10 NCOA5 NKRF NOP58 NUDC ODR4 OTUB1 PABPC1 PBRM1 PCBP1 PDIA3 PDIA6 PEBP1 PGM2 PHB2 PHF5A PLD3 PMPCB PNPT1 PODXL POLR1C POLR1E PPIB PPID PPP1CA PPP1R3A PQBP1 PRKDC PRMT1 PRPF3 PTMA RAB10 RAB14 RAB18 RAB1A RAB1B RAB21 RAB2A RAB5C RAB9A RAD50 RAP1B RBM4B RBMX RFC3 RHEB RNF25 RPL14 RPN2 RRP1B RTN4 RTRAF SACM1L SF3B2 SFXN1 SMC1A SNRPD1 SPCS2 SRPK2 SRRM2 SRSF1 SRSF2 SRSF9 STAT3 STOM SUPT6H SURF4 TAF15 TASOR TFRC TIMM44 TJP2 TLN1 TLR6 TMCO1 TMED2 TMX2 TOP2A TOP2B TPM4 TPR TRA2B TRAP1 U2AF2 U2SURP UBR4 UFD1 UGDH UQCRC1 VDAC1 VDAC2 WDR12 XRCC6 ZMPSTE24 ZYX
Column: pnas.2532659123.sd01.xlsx-H_3xFLAG_vs_HIS6-Shared_SUMO2_Up

Genes (24): ACTL6A CCAR1 CHORDC1 DCD DDX47 GNB2 HERC5 HNRNPA0 HNRNPA2B1 HNRNPA3 HNRNPH2 HNRNPU HSD17B4 KRT2 KRT8 NOP58 RPL26 RPS13 RPS8 SLC16A1 TAF15 TOP2A UQCRFS1 VIM
Column: pnas.2532659123.sd01.xlsx-H_3xFLAG_vs_HIS6-Gene_Name_2

Genes (103): ABCF2 ACTG1 ACTN4 ALYREF ANXA1 ANXA5 ARF4 ARPC2 BASP1 BAZ1B BOP1 CALR CAND1 CDK10 CDK2 CLIC1 CMBL COPA CRIP1 CSDE1 CUL4A EEF1B2 EEF1G EIF3C EIF3I FDPS G3BP1 G3BP2 G6PD GSTM3 HDAC2 HINT1 HPD HPRT1 IDE ILK IPO7 KIF5B L1CAM LDHB MAP7 MAT2B MCM2 MEMO1 MISP MTMR6 NAA25 NPLOC4 NQO2 NUTF2 PAFAH1B1 PCNA PKN2 PLOD3 POLR2A PPM1A PPM1B PPP2R1A PRDX1 PRDX2 PRDX3 PRDX4 PRDX6 PSMD4 PTBP1 PTS RACK1 RAI14 RALA RBBP4 RBBP7 RBM14 RBM3 RBP2 ROCK2 RTCB S100A6 SCYL2 SEC13 SF3B1 SF3B4 SLK SNRPD3 SRRT SRSF6 SSBP1 STK38 SYK TIA1 TNPO1 TPM3 TPP2 TPT1 TRAF4 TRIM28 TSR1 TWF1 UBA1 UBE2M UBE2Z UPF2 WDR1 XPO1
Column: pnas.2532659123.sd01.xlsx-H_3xFLAG_vs_HIS6-Shared_SUMO2_Down

Genes (8): ABCF2 ANXA5 HINT1 HPD IDE MEMO1 RBBP7 TRAF4
Column: pnas.2532659123.sd01.xlsx-H_3xFLAG_vs_HIS6-Shared_SUMO2_Down_Bottom_25_FLAG_and_HIS

Genes (13): ABCF2 ANXA5 ATXN2L CKB HINT1 HPD IDE MEMO1 PITPNA PSAT1 RBBP7 TAGLN2 TRAF4
Column: pnas.2532659123.sd01.xlsx-H_3xFLAG_vs_HIS6-Gene_Name_3

Genes (65): ACTL6A ATP5F1B ATP5F1C CAP1 CCAR1 CHORDC1 CPSF6 DCD DDX17 DDX47 EMG1 EZR FN1 GNB2 H1-4 HADHB HNRNPA0 HNRNPA1 HNRNPA2B1 HNRNPA3 HNRNPC HNRNPH2 HNRNPM HNRNPR HSD17B4 INPP5A KHDRBS1 KHSRP KLC1 KRT16 KRT2 LOC102724594 MUCL1 NACA NOP58 OXCT1 PDCD6IP PDHA1 PDIA4 PHF5A PRMT1 PSMD4 RANGAP1 RBM14 RECQL RPL23A RPL36 RPL6 RPL7A RPLP2 RPS13 RPS5 RPS8 RUVBL2 SET SRRM2 SRSF6 STIP1 TAF15 TPT1 TRA2B UGDH UQCRFS1 VCP ZC3HAV1
Column: pnas.2532659123.sd01.xlsx-I_Pathway_analysis-Gene_name

Genes (60): AHNAK ALDOC ARHGEF12 BAG4 BTBD7 C22orf23 CADM2 CCDC138 CCDC27 CHD1L CPSF1 CPT1A DHX40 DIAPH3 EPHA7 EXOC3 FBXO4 FHDC1 FNBP1L GALNT5 GJB4 GNL3L GOPC GTF2IRD1 HNRNPR ITPR2 KCNH1 KIF26B LAMB2 MGST2 MYO1C MYOM3 NAA15 NAPG NCEH1 OR7D4 PARP10 PLCB4 PPCS PQBP1 RBMS2 RNF20 SEC23B SFSWAP SNTB1 SPTBN1 SRRT STMND1 SYNJ1 TMEM230 TRPM6 ULK3 USP53 VIL1 VIT XRCC5 ZNF540 ZNF69 ZNF749 ZNF8
Column: pnas.2532659123.sd02.xlsx-SUMOylated_peptides-Protein_name

Paper: PMC13142951
